Paper: PMC12303907
Source: Rummagene, which extracts columns of genes from supplementary tables. Genes are given as human symbols even where the study used another organism, and not in the table's order.

Column: fchem-13-1623449.nxml-TABLE_2-Gene_symbol
Genes (23): AGT AKR1B10 BCL2A1 CCL20 CCL27 CCR7 CDK1 CXCL1 CXCL10 CXCL13 CXCL3 CXCL8 CXCL9 CXCR2 FOXM1 LEPR MMP1 MMP3 MMP9 PNP SELE TMPRSS11D XDH

Column: Table1.xlsx-Supplementary_Table1-Unnamed_4
Genes (617): ABAT ABCA1 ABCB1 ABCC1 ABCC4 ABCC5 ABCG2 ABL1 ABL2 ACACA ACACB ACHE ACKR3 ACOT1 ACOT2 ACOT4 ADCY1 ADCY2 ADCY3 ADCY4 ADCY5 ADCY6 ADCY7 ADCY8 ADCY9 ADGRE5 ADIPOQ ADORA1 ADRA2A ADRA2C AGT AGTR2 AHR AIFM1 AKR1B1 AKR1B10 AKR1C3 AKT1 ALB ALDH16A1 ALDH1A1 ALDH1A2 ALDH1A3 ALDH1B1 ALDH1L1 ALDH1L2 ALDH2 ALDH3A1 ALDH3A2 ALDH3B2 ALDH4A1 ALDH5A1 ALDH7A1 ALDH8A1 ALDH9A1 ALKBH8 ALOX12 ALOX15 ALOX5 ALPG ALPL ALPP ANXA1 AOX1 APAF1 APLNR APOB APP AR ARNT ATM ATP2A1 ATP5F1A ATP5F1B ATP5F1C ATR AVP AXL B2M BAX BCHE BCL2 BCL2A1 BCL2L1 BCL2L14 BDKRB1 BDNF BID BOK C3 C3AR1 C5 C5AR1 CA2 CALM1 CARNS1 CASP3 CASP7 CASP8 CASP9 CAT CBR4 CCL19 CCL2 CCL20 CCL21 CCL25 CCL27 CCL28 CCNA2 CCND1 CCR1 CCR10 CCR2 CCR3 CCR4 CCR5 CCR6 CCR7 CCR8 CCR9 CD38 CDK1 CDK2 CDK4 CDKN1A CELA1 CES1 CES2 CFTR CHEK2 CHRM2 CHRM4 CHUK CKB CNDP2 CNR1 CNR2 COL1A1 COMT COQ6 CS CSF2 CSNK2A1 CTNNB1 CTRB1 CTRB2 CTRL CXCL1 CXCL10 CXCL11 CXCL12 CXCL13 CXCL16 CXCL2 CXCL3 CXCL5 CXCL6 CXCL8 CXCL9 CXCR1 CXCR2 CXCR3 CXCR4 CXCR5 CXCR6 CYBB CYCS CYP19A1 CYP1A1 CYP1A2 CYP1B1 CYP2A6 CYP2A7 CYP2B6 CYP2C19 CYP2C8 CYP2C9 CYP2D6 CYP2E1 CYP3A4 CYP4A11 CYP4A22 CYP4B1 CYP4F11 CYP4F12 CYP4F2 CYP4F22 CYP4F3 CYP4V2 CYP4X1 CYP4Z1 DDC DECR1 DHFR DHODH DIABLO DPYD DRD2 DRD3 DRD4 DUOX1 DUOX2 EDN1 EEF1A1 EGF EGFR EIF2A EIF2AK2 ELANE ERN1 ERN2 ESR1 ESR2 F11 F2 F3 FASN FAU FGR FLT3 FN1 FOS FOXM1 FOXO1 FPR1 FPR2 FPR3 FYN G6PD GAD1 GADD45A GAL GALR1 GALR2 GALR3 GATA3 GCG GFUS GJA1 GLRA1 GLTP GLUL GNAI1 GNAI2 GNAI3 GNAT3 GNG2 GNRHR GOT1 GOT2 GPER1 GPR17 GPR18 GPR55 GPX1 GPX2 GRM2 GRM3 GRM4 GRM6 GRM7 GRM8 GSK3A GSK3B GSR GSTM1 GSTM2 GSTP1 H3-4 HAL HAS1 HAS2 HAS3 HBB HCAR2 HCAR3 HEBP1 HGF HIBCH HIF1A HLA-A HLA-B HMOX1 HPGDS HRH3 HRH4 HSD3B1 HSD3B2 HSD3B7 HSF1 HSPA4 HSPA8 HSPB1 HSPB3 HTR1A HTR1B HTR1E HTR1F HTR2A HTR5A ICAM1 IFFO2 IFNG IGF1 IGF1R IGF2 IGFBP3 IKBKB IL10 IL13 IL15 IL17A IL1A IL1B IL2 IL4 IL6 INSR IRS1 JAK2 JUN KCNU1 KDM1A KDM1B KDR KEAP1 KL KLB KLK3 KMO KNG1 KRAS LCT LCTL LDHA LEPR LPAR1 LPAR2 LPAR3 LPAR5 LTF MAOA MAOB MAPK1 MAPK11 MAPK12 MAPK13 MAPK14 MAPK15 MAPK3 MAPK4 MAPK6 MAPK7 MAPK8 MASP1 MASP2 MCHR1 MCHR2 MCL1 MET MGAM MMP1 MMP2 MMP3 MMP9 MPO MT-CYB MTNR1A MTNR1B MTOR MTRR MYO5A NAMPT NCOA1 NFE2L2 NFKBIA NKX3-1 NMS NMU NMUR1 NMUR2 NOS2 NOS3 NOX1 NOX3 NOX4 NOX5 NPB NPBWR1 NPBWR2 NPC1L1 NPEPPS NPS NPW NPY NPY1R NPY2R NPY4R2 NPY5R NQO1 NR1I2 NR1I3 NR3C1 NSDHL NT5E ODC1 OPRD1 OPRK1 OPRL1 OPRM1 OXER1 OXGR1 OXSM P2RY1 P2RY12 P2RY13 P2RY14 P2RY4 PAICS PARP1 PCNA PDX1 PDYN PENK PGD PIK3C2A PIK3C2B PIK3C2G PIK3C3 PIK3CA PIK3CB PIK3CD PIK3CG PIM1 PKM PLA2G2A PLAT PLAU PMCH PNOC PNP POMC PON1 PON2 POR PPARA PPARG PPBP PPIA PPIG PPIL3 PPY PRDM10 PRDX5 PREP PRKCA PRKCB PRKCG PRKDC PRSS1 PRSS3 PTEN PTGDR2 PTGER3 PTGS1 PTGS2 PTK2 PTPN1 PTPN11 PYGB PYGL PYGM PYY RAF1 RB1 RELA RGS1 RGS10 RGS14 RGS18 RGS19 RGS20 RGS4 RGS6 RGS7 RNASEL RPS6KA3 RXFP3 RXFP4 S1PR1 S1PR2 S1PR3 S1PR4 S1PR5 SAA1 SDHA SDR42E1 SELE SELP SERPIND1 SERPINE1 SESN2 SIRT1 SIRT2 SIRT3 SIRT4 SIRT6 SIRT7 SLC12A2 SLC22A6 SLC29A2 SLC2A1 SLC2A2 SLC2A3 SLC2A4 SLC2A9 SLC30A1 SLC30A10 SLC6A2 SLC6A3 SLC6A4 SMG1 SOD1 SOD2 SP1 SQLE SRC SST SSTR1 SSTR2 SSTR4 SSTR5 STAT1 STAT3 STK17B SUCNR1 SULT1A1 SULT1A2 SULT1E1 TAS2R1 TAS2R10 TAS2R13 TAS2R14 TAS2R16 TAS2R19 TAS2R20 TAS2R3 TAS2R30 TAS2R31 TAS2R38 TAS2R39 TAS2R40 TAS2R41 TAS2R43 TAS2R46 TAS2R5 TAS2R50 TAS2R60 TAS2R7 TAS2R8 TAT TBK1 TBXA2R TFAM TGFA TGFB1 THBD TLR1 TLR10 TLR2 TLR4 TLR6 TMIGD3 TMPRSS11D TNF TNFRSF10B TNFSF10 TNKS2 TOP2A TOP2B TP53 TPO TRPA1 TRPM7 TRPV1 TRRAP TYR UGCG UGT1A1 UGT1A10 UGT1A3 UGT1A4 UGT1A5 UGT1A6 UGT1A7 UGT1A8 UGT1A9 UGT2A1 UGT2A3 UGT2B10 UGT2B11 UGT2B15 UGT2B17 UGT2B28 UGT2B4 UGT2B7 UGT3A1 UGT3A2 UGT8 UXS1 VCAM1 VEGFA WDTC1 XBP1 XDH YES1

Column: Table1.xlsx-Supplementary_Table2-Supplementary_Table_S2_Differential_genes_information_jointly_analyzed_by_GEO_datasets
Genes (427): AADAC AASS ACE2 ACP5 ACSM3 ADAM23 ADAMDEC1 ADGRD1 ADGRL3 AGR3 AGT AGTR1 AIM2 AKR1B10 ANG ANGPTL4 ANGPTL7 ANKRD33B APOBEC3B APOC1 APOL1 APOL6 AQP9 ARG1 ARHGEF10 ARSF ATP12A ATP6V0A4 AURKA AWAT1 BATF2 BATF3 BCAR3 BCL2A1 BLM BPY2 BTBD16 BTC BUB1B C12orf56 C14orf132 C1QTNF7 C5orf46 C9orf152 CACNA2D3 CADM3 CALHM5 CASQ2 CCL18 CCL20 CCL27 CCL8 CCNB1 CCR7 CD2 CD274 CD3D CD3E CD3G CDC45 CDCA2 CDCA5 CDK1 CDKN3 CENPE CENPK CEP55 CHAC1 CHAC2 CHI3L2 CHRNA9 CKAP2L CLDN23 CLDN8 CLHC1 CMPK2 CNGA1 CNTNAP3 CRAT CREB5 CRISPLD1 CXCL1 CXCL10 CXCL13 CXCL17 CXCL3 CXCL8 CXCL9 CXCR2 CYP24A1 CYP27B1 CYP27C1 CYP2J2 CYP39A1 CYP4B1 CYP4F2 CYP7B1 DACT1 DDIAS DEPDC1B DHRS9 DKK1 DLGAP5 DNA2 DSC2 DUOXA2 E2F8 ECRG4 EDAR ELOVL3 EML6 ENPP5 ENTREP1 EPDR1 EPHB2 EPOP EPSTI1 ERP27 ESPL1 ESRRG EXO1 FADS2 FAM3B FAR2 FBP1 FCGR3B FCHSD1 FGFBP2 FIBIN FLRT1 FOLR1 FOSL1 FOXM1 FREM2 FUT3 FXYD1 FXYD6 GAL GALNT6 GBP5 GCNA GDA GDPD3 GK3 GLDC GLT1D1 GM2A GPR15LG GREM1 GREM2 GSTA3 GSTM5 GXYLT2 GZMA GZMB HAO2 HAPLN3 HBB HJURP HMMR HPGDS HPSE HS3ST3A1 HS3ST6 HSD11B1 HSD17B2 HSD3B1 HYAL4 ICOS IFI27 IFI44 IFI44L IFI6 IFIT1 IFIT3 IGFBP6 IGFL1 IGFL2 IL12B IL17D IL18RAP IL19 IL1B IL24 IL26 IL34 IL36A IL36G IL37 IL4R INA IRF1 IRF7 ISG15 ISG20 ISL1 ITGAL ITK KANK4 KCNJ15 KCNK2 KIF14 KIF15 KIF18A KIF18B KIF20A KIF2C KIF4A KLHDC7B KLK10 KLK13 KLK6 KRT16 KRT18 KRT19 KRT32 KRT33A KRT33B KRT77 KRT79 KRT9 KRTAP1-1 KRTAP1-3 KRTAP1-5 KRTAP11-1 KRTAP17-1 KRTAP19-1 KRTAP19-3 KRTAP2-1 KRTAP3-1 KRTAP3-2 KRTAP3-3 KRTAP4-1 KRTAP4-12 KRTAP4-2 KRTAP4-3 KRTAP4-4 KRTAP4-5 KRTAP4-7 KRTAP4-8 KRTAP4-9 KRTAP8-1 KRTAP9-3 KRTAP9-4 KRTAP9-8 KRTAP9-9 KYNU LCE3D LCK LCN2 LEPR LIF LILRB2 LIPG LMNB2 LRFN5 LRG1 LRP8 LRRC55 LRRN1 LTB4R LTF LYG2 LYPD1 LYVE1 MB MCM10 MDFI MELK MKI67 MLKL MMP1 MMP12 MMP3 MMP9 MPHOSPH6 MPZ MSMB MTG1 MUC1 MUC7 MX1 MX2 MYEOV NCAPG NCAPH NDC80 NDNF NETO2 NHLH1 NPTX1 NR3C2 NUF2 NWD2 OAS1 OAS2 OASL OGN OMD P2RY8 PAK3 PAMR1 PBK PCDHGA4 PCOLCE2 PCP4L1 PDGFRL PGBD5 PGGHG PGLYRP4 PHYHIP PI3 PIP PLA2G4D PLAC8 PLCD4 PLLP PM20D1 PMCH PNMA8A PNP PNPLA3 POLQ PPFIA4 PPP1R1B PRDM6 PRKCQ PRR15L PRR9 PRRG3 PRSS27 PRSS53 PSAPL1 RAB27A RAB3B RAD51AP1 RAI2 RDH16 REN RGS1 RHCG ROPN1B RRM2 RSAD2 RTP4 S100A12 S100A7A S100A8 S100A9 SACK1A SAMD9 SAMSN1 SASH3 SCGB2A1 SCIN SCO2 SEC31B SELE SELL SEMA3E SERPINA3 SERPINB13 SERPINB3 SERPINB4 SERTM1 SGCA SGCG SHCBP1 SHOC1 SKA3 SLC14A1 SLC26A9 SLC27A2 SLC46A2 SLC6A14 SLITRK6 SMCO4 SOST SPAG5 SPC25 SPINK1 SPRR2B SPRR3 SPRR4 SRGAP2 SSC5D ST6GALNAC1 STYK1 SUV39H1 SVIP SYPL2 SYT17 TAC1 TCN1 TEX101 TG TGM1 THRSP TLCD4 TMC5 TMEM213 TMEM255A TMPRSS11D TMPRSS11E TMPRSS4 TNIP3 TNNC1 TNNT1 TPPP TSPAN8 TTK TYMP UPK1A UPP1 USP18 VNN1 WFDC3 WIF1 XAF1 XDH ZBED2 ZBTB16 ZC3H12D ZIC2 ZNF165 ZNF415 ZYG11A

Column: Table1.xlsx-Supplementary_Table3-Supplementary_Table_S3_Disease_targets_in_psoriasis
Genes (139): ACE2 ACP5 AGT AGTR1 AIM2 AKR1B10 ANKRD33B APOBEC3B ARG1 AURKA BCL2A1 BTC CCL18 CCL20 CCL27 CCL8 CCNB1 CCR7 CD2 CD274 CD3D CD3G CDK1 CHI3L2 CREB5 CXCL1 CXCL10 CXCL13 CXCL17 CXCL3 CXCL8 CXCL9 CXCR2 CYP24A1 CYP27B1 CYP2J2 DKK1 DSC2 EDAR FADS2 FBP1 FCGR3B FLRT1 FOSL1 FOXM1 FREM2 GDA GZMA GZMB HMMR HPSE ICOS IFI27 IFI6 IGFL1 IGFL2 IL12B IL17D IL18RAP IL19 IL1B IL24 IL26 IL34 IL36A IL36G IL37 IL4R IRF1 IRF7 ISG15 ITGAL ITK KLK10 KLK13 KLK6 KRT16 KRT18 KRT19 KRT79 KRT9 KYNU LCE3D LCK LCN2 LEPR LIF LILRB2 LRG1 LTB4R LYVE1 MB MKI67 MMP1 MMP12 MMP3 MMP9 MUC1 MX1 OAS1 OAS2 PBK PCP4L1 PGLYRP4 PI3 PIP PLA2G4D PNP PRKCQ PRR9 PRSS27 PRSS53 RAB27A RHCG S100A12 S100A7A S100A8 S100A9 SEC31B SELE SELL SERPINA3 SERPINB13 SERPINB3 SERPINB4 SLC46A2 SPRR2B SPRR3 SPRR4 TAC1 TG TGM1 TMPRSS11D TYMP UPP1 VNN1 WIF1 XDH ZBTB16
